Paper: PMC9160332
Source: Rummagene, which extracts columns of genes from supplementary tables. Genes are given as human symbols even where the study used another organism, and not in the table's order.

Column: Data_Sheet_4.XLS-Data_Sheet_4_XLS-Gene
Caption: growth factor receptor (EGFR) and UTP6 small subunit processome component (UTP6) (Figure 5 and **Supplementary Tables 4**)  Click here for additional data file
Genes (1981): A1CF, ABCA8, ABCB8, ABCC9, ABCF2, ABCG4, ABHD17C, ABI2, ABRACL, ACACA, ACADSB, ACP1, ACSL3, ACSL4, ACSL6, ACTB, ACTG1, ACTL7A, ACVR2B, ADA2, ADAM17, ADAM22, ADAMTS14, ADAMTS18, ADAMTS5, ADAP2, ADARB1, ADAT2, ADCYAP1, ADD2, ADD3, ADI1, ADIPOR2, ADISSP, ADNP2, AEBP2, AFF1, AFF3, AFF4, AGAP4, AGAP5, AGAP6, AGAP9, AGO1, AGPAT1, AGPAT5, AHR, AIMP1, AIMP2, AJUBA, AKAP1, AKAP11, AKAP7, AKR7A2, AKTIP, ALAS1, ALDH5A1, ALG10B, ALG9, ALMS1, ALPL, ALS2CL, ALX4, AMD1, AMMECR1, AMOT, ANAPC16, ANGEL2, ANGPT2, ANGPTL2, ANKFY1, ANKHD1-EIF4EBP3, ANKRD13A, ANKRD20A1, ANKRD28, ANKRD33B, ANKRD44, ANP32B, AP1G1, AP1S1, AP4S1, APAF1, APOL2, APOL6, APOM, APOO, APPBP2, APPL2, ARAP2, ARC, ARCN1, AREL1, ARF3, ARF6, ARG2, ARHGAP12, ARHGAP19, ARHGAP26, ARHGAP29, ARHGAP42, ARHGAP6, ARHGEF38, ARHGEF6, ARID1A, ARID1B, ARID2, ARID4B, ARID5B, ARL13B, ARL2BP, ARL4C, ARL5B, ARL6IP5, ARL8A, ARL8B, ARMC1, ARMCX3, ARPC5, ARPC5L, ARSJ, ASAP1, ASAP2, ASIC5, ASXL1, ATAD2, ATAD2B, ATAD3A, ATAD3B, ATAD5, ATE1, ATF7IP2, ATG10, ATG3, ATG7, ATL3, ATP11A, ATP13A3, ATP1B1, ATP1B3, ATP2B4, ATP2C1, ATP5MC1, ATP6V0A2, ATP6V1F, ATP8A1, ATP8A2, ATP8B4, ATRNL1, ATRX, ATXN3, AURKA, AZI2, AZIN1, B3GALNT1, B3GNT2, B3GNT5, B3GNT7, BACE1, BACH1, BAG4, BAMBI, BANK1, BAP1, BASP1, BBOF1, BBS1, BBS10, BCL10, BCL2, BCL2L1, BCL7A, BCL9L, BDH2, BEND2, BEND3, BEND6, BEST3, BICD2, BICRA, BIRC3, BIRC5, BKGD, BLMH, BMAL1, BMAL2, BMP3, BMPR1A, BNIP2, BNIP3, BOLL, BORCS7, BRD3, BRF1, BRMS1L, BRPF3, BTBD1, BTBD3, BTBD7, BTF3L4, BTG1, BTG2, BTG3, C1GALT1, C1QBP, C1RL, C1orf56, C20orf96, C3orf18, C5AR1, C5orf24, C6orf47, C8orf34, C8orf82, CAB39, CABP5, CABYR, CAMK2G, CAMKK2, CAMSAP2, CAMTA1, CAPN15, CAPN6, CAPRIN1, CAPZA1, CAPZA2, CARHSP1, CARM1, CASD1, CASP2, CASZ1, CAV2, CBFB, CBL, CBX1, CBX3, CCDC117, CCDC126, CCDC14, CCDC178, CCDC28A, CCDC32, CCDC47, CCDC71L, CCDC83, CCDC86, CCDC88A, CCL1, CCN2, CCNB1, CCND1, CCNE2, CCNF, CCNG2, CCNT2, CCR9, CCT2, CCT6A, CD160, CD164, CD2AP, CD2BP2, CD36, CD3E, CD6, CD79A, CD99, CDC123, CDC42SE2, CDC50A, CDC73, CDCA4, CDCA7L, CDH11, CDH12, CDH2, CDIN1, CDK14, CDK6, CDKN1B, CDKN2B, CDON, CDR2, CDRT4, CDT1, CDV3, CEACAM5, CEBPB, CEBPG, CELF1, CELF2, CELF3, CENPK, CENPQ, CEP104, CEP135, CEP43, CERS6, CERT1, CFAP298, CFL2, CHAF1A, CHD7, CHDH, CHIC1, CHL1, CHORDC1, CHRDL1, CHRNB1, CHRND, CHST2, CHST6, CHSY1, CHTF8, CIAO1, CITED2, CKAP2, CKS2, CLCA2, CLCN5, CLDN1, CLDN18, CLDND1, CLEC3A, CLIC5, CLINT1, CLIP1, CLIP4, CLOCK, CLSPN, CMPK1, CMTM4, CNBP, CNN2, CNN3, CNOT7, CNR1, CNTN4, COBLL1, COCH, COG2, COG3, COL4A6, COL5A3, COMMD2, COPA, COPS8, COX15, COX18, CPA3, CPEB2, CPEB4, CPM, CPOX, CPS1, CPSF6, CREB1, CREB3L2, CREB5, CREBRF, CREBZF, CRIM1, CRLF3, CS, CSE1L, CSF1R, CSNK1G2, CSNK2A1, CSRP1, CST9, CSTF2, CSTPP1, CTAGE1, CTDSPL2, CTNNBIP1, CTSV, CUL2, CUL5, CWF19L1, CWH43, CXADR, CXCL12, CYB561D1, CYCS, CYP20A1, CYP24A1, CYP26B1, CYP4F11, CYP4F3, DAAM1, DARS2, DAZAP1, DAZAP2, DCAF10, DCAF16, DCAF17, DCAF7, DCDC2, DCK, DCTN5, DCUN1D2, DCUN1D4, DCX, DDC, DDIT4, DDX3X, DDX5, DEK, DENND10, DENND1B, DENND5B, DESI1, DESI2, DGKA, DGKB, DGKD, DGKQ, DGLUCY, DHX40, DICER1, DIO2, DIP2A, DIP2C, DISC1, DLC1, DLK2, DLX2, DLX6, DMC1, DMP1, DNAJA1, DNAJA2, DNAJB1, DNAJB12, DNAJB4, DNAJB6, DNAJC18, DNAJC27, DNAJC6, DNAL1, DNMBP, DNMT3A, DOCK10, DPF1, DPH3, DPY19L1, DPY19L3, DPY19L4, DPYSL3, DRAM1, DRC11, DRC2, DRG2, DSC1, DSG2, DSG3, DSN1, DTX3, DTX3L, DUS4L, DUSP1, DUSP6, DUSP7, DUXA, DVL1, DYNC1I2, DYRK2, E2F3, E2F6, E2F8, EBF1, EBPL, ECM2, ECPAS, EDA, EDA2R, EDEM1, EEF1A1, EEIG2, EFCAB14, EFHC1, EFNA1, EFNB2, EFR3A, EGFLAM, EGFR, EGR3, EHBP1L1, EID1, EIF1AX, EIF2S1, EIF2S3, EIF4E, EIF4EBP1, EIF4EBP3, EIF4ENIF1, EIF4G2, EIF4G3, EIF5A2, EIF5B, ELAVL2, ELAVL4, ELF2, ELK4, ELL2, ELMOD2, ELOC, EMB, EMC3, EN2, ENAH, ENDOD1, ENKUR, ENOPH1, ENPEP, ENPP3, ENTPD6, ENTR1, EPB41L1, EPB41L5, EPHA2, EPHA5, EPHA7, EPM2AIP1, EPOR, ERBB2, ERBIN, ERCC3, ERCC4, ERG, ERLIN2, ERMAP, ERMP1, ERRFI1, ESCO1, ESRRA, ESYT1, ESYT2, ETFDH, ETNK1, ETS1, ETV1, ETV7, EXOC5, EXOC6, EXOC8, EXOSC1, EXOSC7, EXTL1, EZR, FAM110C, FAM117B, FAM135A, FAM151B, FAM193A, FAM199X, FAM20B, FAM20C, FAM43A, FAM53C, FAM91A1, FAR1, FARP1, FAT4, FBN2, FBXO28, FBXO41, FBXO48, FCHO2, FEM1A, FEM1C, FGD6, FGF13, FHIP1A, FHIP2A, FIGN, FIGNL2, FKBP1A, FLG2, FLI1, FLRT2, FLRT3, FLT1, FLVCR2, FMNL2, FMNL3, FN1, FNBP1, FNBP1L, FNIP1, FOS, FOXA1, FOXC1, FOXD1, FOXE1, FOXJ3, FOXK1, FOXN2, FOXO1, FPGS, FPR3, FRS2, FRY, FSCN1, FTL, FTO, FUNDC2, FUT9, FXR1, FZD1, FZD4, FZD5, FZD6, FZD7, FZD8, G2E3, G6PC1, G6PD, GAB1, GABARAPL1, GABRB1, GABRG1, GAN, GAPVD1, GARRE1, GAS1, GAS6, GATA4, GATA6, GATAD1, GDAP1, GDF11, GEN1, GFPT1, GIGYF1, GINS4, GJA1, GJC1, GLDN, GLG1, GLIPR1, GLO1, GLRA2, GLUL, GNA13, GNAS, GNG12, GNG7, GNL3, GNL3L, GOLGA3, GOLGA7, GOLGA7B, GOLM1, GOLT1B, GORASP1, GOSR1, GPAM, GPATCH8, GPBP1L1, GPD1L, GPD2, GPHA2, GPM6B, GPR18, GPRIN3, GRB10, GRB2, GRHL1, GRIK3, GRK2, GRPEL2, GSE1, GSK3B, GSTK1, GTF2H2C, GTF3C4, GTSE1, GUCD1, GUCY1A1, GUCY1A2, GXYLT1, GZF1, H2AC8, H2AZ1, H3-3B, HACE1, HAPLN1, HAT1, HAUS6, HBP1, HCAR2, HCFC1, HCFC2, HERPUD1, HERPUD2, HES6, HEY1, HHAT, HHIP, HIF1A, HIP1, HIVEP2, HIVEP3, HK1, HMBOX1, HMG20A, HMGA2, HMGB1, HMGB2, HMGB3, HMGCS1, HMX1, HNF1B, HNRNPA0, HNRNPA2B1, HNRNPA3, HNRNPC, HNRNPF, HNRNPR, HNRNPU, HOMEZ, HOOK3, HOXA10, HOXA5, HOXA7, HOXA9, HOXB13, HOXB3, HOXB5, HOXB6, HOXC6, HOXC8, HOXD8, HPDL, HPRT1, HSD11B1L, HSP90AA1, HSPBAP1, HTR2C, HYCC1, ICA1L, ICOSLG, ID3, IFFO2, IFITM10, IFNAR1, IFT52, IFT80, IGDCC3, IGF1R, IGF2, IGF2BP1, IGF2BP2, IGFBP1, IGFBP4, IGFBP5, IGSF9B, IKBIP, IKZF2, IL11, IL15RA, IL17RB, IL17RD, IL1RAP, IL22, IL5RA, IL7R, ILK, INIP, INO80D, INO80E, INSIG2, INTS6, IP6K1, IPO5, IQCJ-SCHIP1, IQCK, IRAK2, IRF1, IRF2BP2, IRF2BPL, IRS1, IRS2, ISL2, ITCH, ITGA3, ITGA6, ITGB8, ITK, ITPRIPL2, IVNS1ABP, JAK1, JAK2, JARID2, JCAD, JCHAIN, JUN, KANK2, KBTBD2, KCNAB2, KCNC4, KCNE3, KCNH7, KCNJ3, KCNK3, KCNN4, KCNS3, KDELR1, KDM3B, KDM4C, KDM5A, KDM6B, KDR, KDSR, KHSRP, KIAA0513, KIAA1191, KIAA1217, KIAA1549, KIAA1549L, KIF13A, KIF21A, KIF5B, KIFBP, KL, KLF10, KLF11, KLF17, KLF3, KLF4, KLF5, KLF6, KLF9, KLHL13, KLHL15, KLHL2, KLHL21, KLHL24, KLHL28, KLHL9, KMT2A, KMT2B, KMT2C, KMT2E, KPNA4, KPNB1, KRAS, KREMEN1, KRT222, KRT8, LAMC1, LANCL1, LASP1, LAT2, LBR, LCOR, LCORL, LDHA, LDHAL6A, LDHB, LDLR, LENG8, LEP, LEPROTL1, LFNG, LGSN, LHFPL2, LHX1, LIMA1, LIMCH1, LIN28B, LMBR1L, LMNB2, LMO3, LMTK2, LOC389831, LONRF1, LPAR1, LPCAT1, LPIN1, LRCH1, LRIF1, LRIG3, LRP1B, LRP2, LRP2BP, LRRC15, LRRC57, LRRC58, LRRC59, LRRC8B, LRRFIP1, LRRFIP2, LSM12, LSM14A, LSS, LUC7L3, LUZP2, LY9, LYPLA1, LYRM2, LYRM7, LYZ, MACC1, MACROH2A2, MAFF, MAGEA8, MAGEB18, MAGI2, MAGIX, MAL2, MALT1, MAP2, MAP2K4, MAP3K10, MAP3K12, MAP3K13, MAP3K14, MAP3K2, MAP3K20, MAP3K3, MAP7D1, MAPK7, MAPK8, MAPRE2, MAPRE3, MAPT, MASTL, MAT2B, MAX, MBD2, MBNL1, MBNL2, MCC, MCCD1, MCL1, MCM4, MCTS1, MCUR1, MDH2, MDM2, MED13, MED13L, MED21, MED8, MEIS1, MEPCE, MESD, MEST, MEX3C, MFAP3L, MGME1, MIA2, MIB1, MIDN, MIEF1, MIER3, MIGA1, MITF, MIX23, MKNK2, MKRN1, MKX, MLEC, MLXIP, MMD, MNT, MOB1B, MOB3A, MOBP, MOCS2, MORC3, MORC4, MOSPD1, MPV17L, MRE11, MRPL17, MRPL9, MRPS16, MRTO4, MS4A10, MSANTD2, MSANTD3-TMEFF1, MSANTD4, MSMO1, MSN, MSTN, MTCH1, MTCL2, MTDH, MTF1, MTHFD1, MTMR4, MTO1, MTPN, MTRFR, MTUS1, MTX3, MXRA7, MXRA8, MYBL1, MYH10, MYNN, MYO10, MYO5A, MYO6, MYRF, MYRIP, N4BP2L2, NAA11, NAA30, NAA50, NACC2, NAGA, NAMPT, NARS1, NARS2, NAT16, NCAM1, NCAN, NCCRP1, NCEH1, NCF2, NCOA2, NCOA3, NCOA4, NCOA7, NDFIP1, NDFIP2, NDRG1, NDUFAF5, NDUFV3, NEBL, NEDD9, NEK7, NEUROD1, NFAT5, NFIA, NFIX, NFX1, NFYA, NHLRC2, NIN, NIPBL, NIPSNAP3B, NKAPL, NKX3-1, NLE1, NME1, NOG, NOLC1, NOM1, NOTCH1, NOVA1, NPAS1, NPHP3, NPTX1, NPY1R, NR3C1, NR4A1, NRAS, NRBF2, NRBP1, NRIP1, NRIP3, NSD2, NSD3, NSF, NSG2, NT5C2, NT5DC3, NTF3, NTRK2, NUDT12, NUFIP2, NUP37, NUP50, NUP54, NUS1, NXN, NXT2, ODF2, OGFOD1, OGT, OIP5, OLA1, OLIG3, OLR1, OPA1, ORC2, ORC4, OSBP, OSBPL3, OSBPL8, OSGIN2, OSTF1, OSTM1, OTUD4, OTUD5, OTUD6B, OTUD7A, OTX1, P2RX7, PAFAH1B1, PAFAH1B2, PAG1, PAICS, PAIP2, PAK2, PALD1, PALLD, PALM, PALS1, PANK2, PANK3, PAPOLA, PAPOLG, PARD6B, PARP1, PARP11, PARP8, PATJ, PATL1, PAX3, PAX6, PAXBP1, PCDH9, PCDHA6, PCIF1, PCLO, PCNX4, PCTP, PDCD4, PDE4A, PDE4D, PDE8A, PDGFC, PDGFD, PDK1, PDLIM5, PDP1, PDP2, PDPK1, PDSS2, PEG10, PFKFB4, PFN1, PGGT1B, PGM2L1, PGM3, PHACTR2, PHAX, PHC2, PHF14, PHF20L1, PHF21B, PHF6, PHIP, PHLDA1, PHLDA2, PHLPP1, PHTF1, PHTF2, PHYHIPL, PI4KB, PIGA, PIGN, PIGW, PIK3C2A, PIM1, PIN1, PIN4, PIP4P2, PIP5K1B, PISD, PITPNB, PITPNM3, PKD1, PKIA, PKN2, PKP2, PLAG1, PLAGL2, PLAU, PLCXD1, PLEKHA1, PLEKHA2, PLEKHA3, PLEKHF2, PLEKHG2, PLEKHG7, PLPP3, PLPPR4, PLPPR5, PLXDC2, PLXNC1, PMAIP1, PMEPA1, PNMA8B, POC1B, PODN, POLK, POLR1F, POU2F3, POU3F1, POU6F1, PPA1, PPFIBP1, PPIC, PPIL1, PPIL4, PPL, PPM1B, PPM1E, PPP1R10, PPP1R11, PPP1R14B, PPP1R15B, PPP1R18, PPP3CA, PPP3CB, PPP3R1, PPP6C, PPRC1, PRCP, PRDM2, PRDM6, PRDX1, PRDX3, PRELID2, PRH2, PRKACB, PRKCA, PRKD3, PRKN, PRKX, PRLR, PRPF4, PRPF40B, PRPS2, PRR23A, PRRC2C, PRRG4, PRRT2, PRSS56, PSD3, PSIP1, PSMB5, PSMD11, PSME3, PSMG1, PTBP1, PTGIS, PTP4A1, PTP4A2, PTPMT1, PTPN13, PTPN4, PTPRD, PTPRE, PTPRT, PTPRZ1, PUDP, PXDN, QKI, QSER1, RAB10, RAB11B, RAB11FIP2, RAB11FIP4, RAB17, RAB18, RAB1A, RAB1B, RAB22A, RAB3D, RAB40B, RAB5B, RAB5C, RAB6A, RAB6C, RAB8B, RAC1, RAD23B, RAD9B, RALY, RANBP17, RANBP2, RANBP3, RAPGEF1, RAPGEF2, RAPH1, RASA1, RASD1, RASSF8, RAVER2, RB1, RB1CC1, RBBP6, RBM12B, RBM20, RBM22, RBM3, RBM46, RBM8A, RBMXL1, RBPJ, RC3H1, RCAN1, RCE1, RCN2, RDH13, REEP3, RELCH, RELL1, REST, REV3L, RFFL, RFTN1, RFTN2, RFX7, RGL1, RGL2, RGMA, RGS13, RGS2, RGS7BP, RHOA, RHOB, RHOJ, RHOQ, RIDA, RIF1, RILPL1, RIMBP2, RIMKLB, RIN3, RLF, RMDN3, RMND1, RNASEK, RND1, RND3, RNF11, RNF111, RNF123, RNF126, RNF128, RNF13, RNF14, RNF144B, RNF149, RNF19A, RNF2, RNF216, RNF4, RNF44, RNPEPL1, RNPS1, RO60, ROCK1, ROCK2, RORA, RPH3A, RPL13A, RPL27A, RPN1, RPRD2, RPS21, RPS6KA6, RPS6KB1, RPUSD4, RREB1, RRP7A, RSBN1, RSF1, RTF1, RTKN, RTL8C, RTN1, RUFY2, RUFY4, RUNDC3B, RUNX1T1, RUNX2, RXRA, RYBP, S1PR1, S1PR2, S1PR3, SAMD11, SAMD14, SAMD4A, SAMD8, SAR1A, SARAF, SARM1, SBK1, SBSPON, SCAMP1, SCAMP3, SCARB2, SCARF1, SCD, SCD5, SCMH1, SCML2, SCN3A, SCOC, SDCBP, SDE2, SDR39U1, SEC23A, SEC24A, SEC24D, SEC61B, SECISBP2L, SELENON, SEMA3E, SEMA4C, SEMA5A, SEMA6D, SEMA7A, SERAC1, SERBP1, SERF2, SERINC1, SERINC3, SERINC5, SERPINA1, SERPINE1, SERPINH1, SERTAD2, SET, SETD5, SEZ6L, SGCD, SGK1, SGMS2, SGPL1, SH3BGRL, SH3BP4, SH3D19, SH3PXD2A, SH3RF1, SHC4, SHCBP1, SHF, SHISA5, SHISA9, SHISAL1, SHOC2, SHPRH, SIDT1, SIGLEC6, SIGLEC8, SIK2, SIM2, SINHCAF, SIPA1L2, SIRAL2, SIRT1, SIRT5, SKA2, SKI, SKIL, SKP1, SKP2, SLC10A3, SLC10A6, SLC11A2, SLC12A5, SLC13A1, SLC16A3, SLC17A6, SLC18A2, SLC1A1, SLC22A12, SLC22A15, SLC22A23, SLC22A6, SLC24A3, SLC24A4, SLC25A37, SLC25A42, SLC25A44, SLC25A46, SLC2A4, SLC30A2, SLC30A5, SLC33A1, SLC34A2, SLC35A5, SLC35B4, SLC35D1, SLC35D2, SLC35E1, SLC35E2B, SLC35F5, SLC35F6, SLC39A10, SLC39A14, SLC39A5, SLC39A9, SLC43A1, SLC44A5, SLC48A1, SLC5A8, SLC60A2, SLC68A1, SLC6A1, SLC6A6, SLC6A8, SLC7A1, SLC7A11, SLC7A5, SLC7A6, SLC9A6, SLCO1A2, SMAD2, SMAD3, SMAD5, SMARCA4, SMARCB1, SMARCC1, SMC3, SMC5, SMC6, SMG1, SMIM13, SMIM14, SMOC1, SND1, SNRPD3, SNTB2, SNX10, SNX18, SNX2, SNX30, SNX4, SOCS5, SOD2, SON, SOX1, SOX17, SP1, SP100, SP3, SPAG9, SPATS2L, SPHK2, SPI1, SPIN4, SPINK13, SPIRE1, SPMIP3, SPOP, SPRED1, SPRED3, SPRYD4, SPTLC1, SRCAP, SREK1IP1, SRGAP1, SRI, SRP68, SRSF10, SRSF6, SRSF7, SRXN1, SSH3, ST3GAL2, ST6GAL1, ST6GALNAC3, STARD9, STAT2, STAT3, STEAP2, STIMATE, STK17B, STK38L, STK4, STMN1, STMN4, STON2, STPG1, STRBP, STRN3, STX16, STX2, STX6, STX7, SUB1, SULF1, SULT1C2, SUMO2, SUN2, SUPT16H, SUZ12, SWSAP1, SYF2, SYK, SYNCRIP, SYNJ2BP, SYNPO2, SYNRG, SYPL1, SYT14, SYT2, TAB2, TACC2, TADA2B, TAF1D, TAF2, TAF4, TAF5, TAF5L, TAGLN, TAOK1, TAOK3, TAPT1, TASOR, TASOR2, TBC1D13, TBC1D32, TBC1D5, TBCEL, TBK1, TBL1XR1, TBX1, TBX15, TBX18, TCERG1, TCF12, TCF7L2, TCP10L, TENT2, TENT4B, TERF1, TFAM, TFDP1, TFDP2, TFPI, TGFB3, TGFBR1, TGFBR2, TGFBR3, TGIF1, THAP5, THBS1, THG1L, THNSL1, THRA, THRAP3, THRB, TIAL1, TIAM2, TIMM17A, TIMM8A, TIMMDC1, TIPE1, TIRAP, TJAP1, TJP3, TK2, TKT, TLCD4, TLCD5, TLE4, TLL2, TLN2, TLX3, TM4SF1, TM4SF20, TMCO1, TMED5, TMED7, TMEFF1, TMEM106B, TMEM117, TMEM127, TMEM140, TMEM164, TMEM167A, TMEM170B, TMEM179, TMEM184C, TMEM198, TMEM248, TMEM63A, TMEM80, TMEM9B, TMLHE, TMOD3, TMPPE, TMPRSS5, TMT1A, TMTC2, TMTC3, TMX1, TNFRSF21, TNKS2, TNPO3, TNRC6A, TNRC6C, TNS1, TNS3, TOLLIP, TOMM20, TONSL, TOP1MT, TOR1AIP2, TP53, TP53INP1, TP53INP2, TP53RK, TPD52L1, TPM3, TPPP, TPR, TRAF3IP2, TRAF6, TRAM1, TRIAP1, TRIB1, TRIB2, TRIM2, TRIM24, TRIM32, TRIM33, TRIM5, TRIM56, TRIM62, TRIM66, TRIM67, TRIM68, TRIM73, TRIM74, TRIP13, TRMT5, TRPC4AP, TRPM6, TRPS1, TSC1, TSC22D2, TSEN2, TSHZ3, TSPAN2, TSR1, TTC22, TTC38, TTC7B, TTLL12, TUBB2A, TUBD1, TUBGCP5, TULP3, TULP4, TUT4, TWF1, TWIST1, TXLNA, TXLNB, TXNDC16, TXNIP, TXNRD3, TYRP1, TYW3, U2SURP, UBA2, UBA52, UBA6, UBASH3B, UBE2H, UBE2I, UBE2Q1, UBE2V1, UBE3A, UBE4B, UBFD1, UBL4A, UBLCP1, UBN2, UBQLN1, UBQLN2, UBR3, UBR7, UBXN2B, UCK1, UHMK1, UNC119B, UNC13B, UNC5C, UNC79, UNC80, UPK2, USF2, USF3, USP1, USP12, USP13, USP15, USP22, USP25, USP28, USP31, USP34, USP38, USP42, USP46, USP53, USP6NL, UTP14C, UTP20, UTP6, UTRN, UXS1, VASH1, VASN, VAT1L, VAV3, VBP1, VCAN, VCPIP1, VDR, VEGFA, VEZF1, VEZT, VGF, VIRMA, VKORC1, VLDLR, VPS26A, VPS36, VPS37A, VSIG10, WASF3, WBP1L, WBP2, WDR37, WDR5B, WDR76, WDR82, WDR91, WEE1, WHAMM, WIPF1, WNK1, WNT16, WNT2B, WWC1, WWC2, WWTR1, XAF1, XIAP, XPO6, XPR1, YAF2, YAP1, YOD1, YTHDC1, YTHDF1, YTHDF3, YWHAG, YWHAZ, YY1, ZBED11, ZBTB10, ZBTB22, ZBTB3, ZBTB34, ZBTB38, ZBTB40, ZBTB41, ZBTB43, ZBTB46, ZBTB5, ZBTB6, ZBTB7B, ZBTB8A, ZC3H12C, ZC3H6, ZC3HAV1, ZCCHC14, ZCCHC24, ZCCHC3, ZDHHC11, ZDHHC21, ZDHHC3, ZEB1, ZEB2, ZFAND3, ZFAT, ZFHX3, ZFHX4, ZFP14, ZFP28, ZFP36L2, ZFP91, ZFPM2, ZFTA, ZFX, ZFYVE9, ZIC1, ZIC3, ZKSCAN1, ZMAT3, ZMAT4, ZMYM4, ZMYM5, ZMYND8, ZNF117, ZNF138, ZNF146, ZNF2, ZNF208, ZNF215, ZNF217, ZNF236, ZNF254, ZNF260, ZNF273, ZNF287, ZNF292, ZNF367, ZNF37A, ZNF385A, ZNF385B, ZNF396, ZNF417, ZNF420, ZNF431, ZNF440, ZNF445, ZNF454, ZNF460, ZNF470, ZNF485, ZNF486, ZNF492, ZNF493, ZNF512B, ZNF514, ZNF551, ZNF557, ZNF563, ZNF573, ZNF585A, ZNF608, ZNF609, ZNF639, ZNF652, ZNF654, ZNF655, ZNF664, ZNF675, ZNF678, ZNF704, ZNF711, ZNF740, ZNF747, ZNF750, ZNF763, ZNF770, ZNF776, ZNF780A, ZNF783, ZNF800, ZNF804A, ZNF823, ZNF84, ZNF85, ZNF90, ZNF91, ZNF98, ZNF99, ZNHIT3, ZSCAN32, ZSWIM1, ZSWIM4, ZSWIM6
